Paper: PMC8518178
Source: Rummagene, which extracts columns of genes from supplementary tables. Genes are given as human symbols even where the study used another organism, and not in the table's order.

Column: 13148_2021_1179_MOESM2_ESM.xlsx-Table_S3-Unnamed_6
Caption: all lambda values were < 1.04 (Additional file 1: Fig. 1 [Q-Q plots]; Fig. **2**)  Additional file 2: Supplemental Tables
Genes (15): ABR, CHST15, FBXL8, GREB1L, HOXB3, MED10, NKAIN3, PKDCC, POU3F2, RAD1, SEPTIN14, SH2B2, TRIM39, WDR41, ZNF783

Column: 13148_2021_1179_MOESM2_ESM.xlsx-Table_S4A-Unnamed_5
Caption: all lambda values were < 1.04 (Additional file 1: Fig. 1 [Q-Q plots]; Fig. **2**)  Additional file 2: Supplemental Tables
Genes (53): ABITRAM, ACY3, ADAMTS17, AIRE, ATP6V0E2, BAIAP2, BNIP3, C5orf63, CCNG1, CD27, CD3G, CREB5, CYBC1, CYP1A1, CYP26B1, DCDC2C, DTNBP1, EDN2, FITM1, GP1BA, GPR88, GRB7, HOXA4, IL17RB, LRRC59, LTBP3, LYNX1, MORN4, MPIG6B, NLRP2, NPHS1, NTRK2, PCDHGA4, PHKG1, PRRT1, PTH2R, PTPRCAP, RNF39, RPL23, RPL37, RRAS2, SALL3, SARDH, SCAND3, SERPINB9, SLC9B2, SUCLG2, TK2, TRPM2, UBR5, UNC5A, ZDHHC22, ZNF292

Column: 13148_2021_1179_MOESM2_ESM.xlsx-Table_S4A-Unnamed_6
Caption: all lambda values were < 1.04 (Additional file 1: Fig. 1 [Q-Q plots]; Fig. **2**)  Additional file 2: Supplemental Tables
Genes (55): ABITRAM, ACY3, ADAMTS17, AIRE, ATP6V0E2, BAIAP2, BNIP3, C5orf63, CCNG1, CD27, CD3G, CHN2, CREB5, CYBC1, CYP1A1, CYP26B1, DCDC2C, DTNBP1, EDN2, FITM1, GP1BA, GPR88, GRB7, HOXA4, IL17RB, LOC391322, LRRC59, LTBP3, LYNX1, MORN4, MPIG6B, NLRP2, NPHS1, NTRK2, PCDHGA4, PHKG1, PRRT1, PTH2R, PTPRCAP, RNF39, RPL23, RPL37, RRAS2, SALL3, SARDH, SCAND3, SERPINB9, SLC9B2, SUCLG2, TK2, TRPM2, UBR5, UNC5A, ZDHHC22, ZNF292

Column: 13148_2021_1179_MOESM2_ESM.xlsx-Table_S4A-Unnamed_12
Caption: all lambda values were < 1.04 (Additional file 1: Fig. 1 [Q-Q plots]; Fig. **2**)  Additional file 2: Supplemental Tables
Genes (15): ACY3, C5orf63, CCNG1, CITED1, CORO1B, CYBC1, GPR88, INTS9, MALRD1, MPIG6B, NPHS1, PTPRN2, RNF39, RPL7A, SLC49A3

Column: 13148_2021_1179_MOESM2_ESM.xlsx-Table_S4B-Unnamed_5
Caption: all lambda values were < 1.04 (Additional file 1: Fig. 1 [Q-Q plots]; Fig. **2**)  Additional file 2: Supplemental Tables
Genes (60): ACY3, ADRB3, AIRE, ANAPC1, ARHGAP12, ARL8B, C5orf63, CCNG1, CD27, CD3G, CREB5, CYBC1, DCDC2C, DCTN2, DNAJB4, DTNBP1, EDN2, FITM1, GPR88, GRB7, HOXA4, LIME1, LRRC15, LY6G5C, LYNX1, MELTF, MORN4, NAV3, NAXD, NLRP2, NPHS1, NTRK2, PCDHGA10, PCDHGA11, PCDHGA12, PCDHGA4, PCDHGB7, PHKG1, PMAIP1, PTH2R, PTPRCAP, RCAN1, RGS11, RIPK4, RNF39, RPL37, RRAS2, SALL3, SARDH, SCAND3, SERPINB9, SFMBT2, SLFN12, SORD, SUCLG2, TNK2, TRPM2, ZDHHC22, ZNF292, ZNF562

Column: 13148_2021_1179_MOESM2_ESM.xlsx-Table_S4B-Unnamed_6
Caption: all lambda values were < 1.04 (Additional file 1: Fig. 1 [Q-Q plots]; Fig. **2**)  Additional file 2: Supplemental Tables
Genes (62): ACY3, ADRB3, AIRE, ANAPC1, ARHGAP12, ARL8B, C5orf63, CCNG1, CD27, CD3G, CHN2, CREB5, CYBC1, DCDC2C, DCTN2, DNAJB4, DTNBP1, EDN2, FITM1, GPR88, GRB7, HOXA4, LIME1, LOC391322, LRRC15, LY6G5C, LYNX1, MELTF, MORN4, NAV3, NAXD, NLRP2, NPHS1, NTRK2, PCDHGA10, PCDHGA11, PCDHGA12, PCDHGA4, PCDHGB7, PHKG1, PMAIP1, PTH2R, PTPRCAP, RCAN1, RGS11, RIPK4, RNF39, RPL37, RRAS2, SALL3, SARDH, SCAND3, SERPINB9, SFMBT2, SLFN12, SORD, SUCLG2, TNK2, TRPM2, ZDHHC22, ZNF292, ZNF562

Column: 13148_2021_1179_MOESM2_ESM.xlsx-Table_S4B-Unnamed_12
Caption: all lambda values were < 1.04 (Additional file 1: Fig. 1 [Q-Q plots]; Fig. **2**)  Additional file 2: Supplemental Tables
Genes (10): C5orf63, CHN2, CORO1B, CYBC1, MALRD1, NAXD, NPHS1, PTPRN2, RNF39, RPL7A

Column: 13148_2021_1179_MOESM2_ESM.xlsx-Table_S4C-Unnamed_5
Caption: all lambda values were < 1.04 (Additional file 1: Fig. 1 [Q-Q plots]; Fig. **2**)  Additional file 2: Supplemental Tables
Genes (79): ADAP1, AGRN, AIRE, AMPD3, ANGPT2, ANKRD23, ANKRD39, ANO9, APBA2, ATOSA, BHMT2, BOLL, BTN3A2, C11orf21, CBFA2T3, CD180, CERK, CFAP46, CLDN15, CNEP1R1, COLEC11, CRIPTO, CYB5B, DACT3, DECR2, DNAJB13, ERCC2, ETV5, FBXO44, FES, FOXL1, GBE1, GIPC2, GNAL, GNAT1, HELT, HOXB6, HOXB9, HSD17B7, ITGAD, KCNG1, KCNJ1, KIF12, KRT222, LMTK3, LRRC14B, LY6G5C, MAP2, MC5R, MCUR1, MFSD6L, MORN4, MRM3, MRPL28, NEDD4, NPHP1, NXN, PITPNM3, PLXNB2, PM20D1, PRKCD, PRRT1, PRSS36, RASIP1, SHISA4, SIAH3, SIRAL2, SLAIN1, SMAD6, STK32C, STPG2, THNSL2, TMEM204, TOX2, TSPAN3, VGLL4, ZFP36L2, ZFP57, ZNF626

Column: 13148_2021_1179_MOESM2_ESM.xlsx-Table_S4C-Unnamed_6
Caption: all lambda values were < 1.04 (Additional file 1: Fig. 1 [Q-Q plots]; Fig. **2**)  Additional file 2: Supplemental Tables
Genes (80): ADAP1, AGRN, AIRE, AMPD3, ANGPT2, ANKRD23, ANKRD39, ANO9, APBA2, ATOSA, BHMT2, BOLL, BTN3A2, C11orf21, CBFA2T3, CD180, CERK, CFAP46, CLDN15, CNEP1R1, COLEC11, CRIPTO, CYB5B, DACT3, DECR2, DNAJB13, ERCC2, ETV5, FBXO44, FES, FOXL1, GBE1, GIPC2, GNAL, GNAT1, HELT, HOXB6, HOXB9, HSD17B7, ITGAD, KCNG1, KCNJ1, KIF12, KRT222, LMTK3, LRRC14B, LY6G5C, MAP2, MC5R, MCUR1, MFSD6L, MORN4, MRM3, MRPL28, NEDD4, NOX5, NPHP1, NXN, PITPNM3, PLXNB2, PM20D1, PRKCD, PRRT1, PRSS36, RASIP1, SHISA4, SIAH3, SIRAL2, SLAIN1, SMAD6, STK32C, STPG2, THNSL2, TMEM204, TOX2, TSPAN3, VGLL4, ZFP36L2, ZFP57, ZNF626

Column: 13148_2021_1179_MOESM2_ESM.xlsx-Table_S4D-Unnamed_5
Caption: all lambda values were < 1.04 (Additional file 1: Fig. 1 [Q-Q plots]; Fig. **2**)  Additional file 2: Supplemental Tables
Genes (57): ACY3, AFDN, ALG10, APOB, AQP11, ASPG, BTBD16, C2CD4C, CABP1, CACNA1I, CBLN1, CBR1, CD151, CD2, CIDEB, CLIP2, COL18A1, COL9A3, CREB3L3, DEFB119, DNAJB13, DOK3, DUSP22, FBRSL1, FOXK1, GAL3ST2, GET1, GLYATL1, HIC1, HLA-DPA1, HLA-E, KCNG2, LGI2, MOB2, MUC20, NAPSA, NLRP5, NRG1, NTSR1, NWD1, OR13G1, OR1M1, OXLD1, PXDNL, RAB17, RASGEF1A, RPLP1, SCAND3, SSPN, ST6GALNAC3, STPG4, TMPRSS3, TPPP, UTS2R, WBP2NL, XKR4, ZNF205

Column: 13148_2021_1179_MOESM2_ESM.xlsx-Table_S4D-Unnamed_6
Caption: all lambda values were < 1.04 (Additional file 1: Fig. 1 [Q-Q plots]; Fig. **2**)  Additional file 2: Supplemental Tables
Genes (59): ACY3, AFDN, ALG10, APOB, AQP11, ASPG, BTBD16, C2CD4C, CABP1, CACNA1I, CBLN1, CBR1, CD151, CD2, CHN2, CIDEB, CLIP2, COL18A1, COL9A3, CREB3L3, DEFB119, DNAJB13, DOK3, DUSP22, FBRSL1, FOXK1, GAL3ST2, GET1, GLYATL1, GPR75-ASB3, HIC1, HLA-DPA1, HLA-E, KCNG2, LGI2, MOB2, MUC20, NAPSA, NLRP5, NRG1, NTSR1, NWD1, OR13G1, OR1M1, OXLD1, PXDNL, RAB17, RASGEF1A, RPLP1, SCAND3, SSPN, ST6GALNAC3, STPG4, TMPRSS3, TPPP, UTS2R, WBP2NL, XKR4, ZNF205

Column: 13148_2021_1179_MOESM2_ESM.xlsx-Table_S4E-Unnamed_5
Caption: all lambda values were < 1.04 (Additional file 1: Fig. 1 [Q-Q plots]; Fig. **2**)  Additional file 2: Supplemental Tables
Genes (98): ACKR3, ACSF3, ACY3, ADIRF, AIRE, AMPD3, ANKRD63, ANXA11, APBA2, APOA4, ARHGEF16, ASIP, ATF6, ATXN7L3, B3GNT7, BCR, BHMT2, BRF2, CACNA2D4, CARTPT, CATSPERT, CD180, CD40, COLEC11, CPXM1, CRIPTO, DACT3, DBN1, DDR1, DNAH8, DNAI2, FAM133B, FAM168B, FDFT1, FGFR2, FOXK1, GABBR1, GLI3, GNMT, HCN2, INF2, INSRR, INTS1, KCNAB3, KCNH2, KIAA0513, KIFC3, LDLRAD4, LSM7, MFSD6L, MRPL33, MSX1, MYBPC2, NFIX, NPY4R, NRIP2, OXT, PABPC3, PHKG1, PM20D1, PODNL1, PRCD, PRSS36, RELT, RET, RIPK4, RLBP1, RNF135, RNF39, RNPS1, SAC3D1, SCAND3, SFXN5, SIAH3, SLAIN1, SLC16A11, SLC38A11, SLCO4C1, SP6, SPPL2B, TAS1R2, THNSL2, TIFAB, TMEM161A, TMEM204, TNNT3, TP73, TRABD2B, TRIOBP, TSHR, USF3, USP43, VARS1, WT1, ZDHHC24, ZFP36L2, ZFP57, ZNF764

Column: 13148_2021_1179_MOESM2_ESM.xlsx-Table_S4E-Unnamed_6
Caption: all lambda values were < 1.04 (Additional file 1: Fig. 1 [Q-Q plots]; Fig. **2**)  Additional file 2: Supplemental Tables
Genes (100): ACKR3, ACSF3, ACY3, ADIRF, AIRE, AMPD3, ANKRD63, ANXA11, APBA2, APOA4, ARHGEF16, ASIP, ATF6, ATXN7L3, B3GNT7, BCR, BHMT2, BRF2, CACNA2D4, CARTPT, CATSPERT, CD180, CD40, COLEC11, CPXM1, CRIPTO, CYP2D7, DACT3, DBN1, DDR1, DNAH8, DNAI2, FAM133B, FAM168B, FDFT1, FGFR2, FOXK1, GABBR1, GLI3, GNMT, HCN2, INF2, INSRR, INTS1, KCNAB3, KCNH2, KIAA0513, KIFC3, LDLRAD4, LSM7, MFSD6L, MRPL33, MSX1, MTCL3, MYBPC2, NFIX, NPY4R, NRIP2, OXT, PABPC3, PHKG1, PM20D1, PODNL1, PRCD, PRSS36, RELT, RET, RIPK4, RLBP1, RNF135, RNF39, RNPS1, SAC3D1, SCAND3, SFXN5, SIAH3, SLAIN1, SLC16A11, SLC38A11, SLCO4C1, SP6, SPPL2B, TAS1R2, THNSL2, TIFAB, TMEM161A, TMEM204, TNNT3, TP73, TRABD2B, TRIOBP, TSHR, USF3, USP43, VARS1, WT1, ZDHHC24, ZFP36L2, ZFP57, ZNF764

Column: 13148_2021_1179_MOESM2_ESM.xlsx-Table_S4E-Unnamed_12
Caption: all lambda values were < 1.04 (Additional file 1: Fig. 1 [Q-Q plots]; Fig. **2**)  Additional file 2: Supplemental Tables
Genes (14): ACY3, AMPD3, COLEC11, FGFR2, FOXK1, LDLRAD4, MSX1, PLCB2, PM20D1, RNF135, RNF39, SIAH3, TREX2, ZFP57
